Source: Rummagene, which extracts columns of genes from supplementary tables. Genes are given as human symbols even where the study used another organism, and not in the table's order.

Genes (7): ADM AICDA ARCN1 DMPK F2 FLNA OXT
Column: jcm-12-01530.nxml--Abbreviation
Caption: date. The diagnostic codes for the inclusion and exclusion variables are presented in Appendix **Table A1**  Diagnostic codes (ICD-9-CM and ICD-10-CM codes) for the inclusion and exclusion variables and NHI and ATC codes for medicationsTBIOPDERADMOTPTHTNDMCHFCVACOPDCKDAID

Paper: PMC9959615
